Paper: PMC8513853 (part 3 of 4)
Source: Rummagene, which extracts columns of genes from supplementary tables. Genes are given as human symbols even where the study used another organism, and not in the table's order.

Column: ppat.1009412.s010.xlsx-NSP15-GENE
Genes (2148): FAU KDM3B FARSB CSTF1 PDIA6 STAU1 ATP6V0A2 NUP50 UBFD1 LIMA1 NECTIN2 POM121C NUDT11 CKS2 SPAG7 HACL2 USP15 PIH1D1 DHX29 NCBP1 AS3MT EEF1E1 ZNF280C HERC2 SEC61B NUP42 PTPN1 AGFG1 SNX9 NFX1 HNRNPU IGF2BP3 GTPBP4 NTHL1 EDRF1 DDT WDR18 GPRIN1 KDM4A NAA40 ANXA2 CACUL1 PPP6C PEA15 ZNF281 RPS11 ALDH1B1 NR3C1 H2AC14 TTLL12 ZNF107 NAA25 DNM1L OXSR1 RPS6KA1 FASTKD2 STXBP4 ZFC3H1 VRK1 GLYR1 PSIP1 HSD17B4 RBMX GPALPP1 SPATS2L ALDOA SDK2 DCUN1D5 CHMP1A EBAG9 PELO ARPC3 YAP1 INTS5 IPO5 AKAP8L SRSF5 STXBP3 MCMBP PSMD3 ACAA1 DYNC1LI2 PBRM1 SEC16A RPL37A UBR5 SNRPD2 GALK1 ZNF765 HNRNPH2 BIRC6 CPSF7 HUWE1 TPT1 NACC1 WDR36 NUDT4 TUBGCP3 BAZ2A NELFB CFL1 HSP90AA1 GEMIN5 H2BC26 CDC123 ZWINT CDK13 PSMD11 FUS AUP1 CPSF6 DPH7 GAR1 RPL7 RTN4 CLASP1 KRT25 AP4E1 THOP1 PFKM TTC27 MTA1 ECT2 WARS1 TPD52L2 APOBEC3C EPN1 CD3G UNK INTS1 CHEK1 UFSP2 SLC27A4 ZNF503 PPM1G NOAZFP NHERF1 TAF9 PPP2R1A HSPA9 EPB41L5 PACSIN2 TEX2 INPPL1 AKR1A1 TAGLN2 ORC6 ELAC2 NSA2 PRKRIP1 GDI1 ALDH3A2 LPCAT1 CCT6A MATR3 KRT17 CSK VPS51 PGP TIMCC RPL18 BPTF FAM120B SPCS2 STON2 ANKLE2 EIF4E2 BTF3 PAN3 MAX USP9X NSF CIRSR BAG5 BSDC1 STIP1 IDH1 ACTBL2 ANKRD52 TK1 RPL8 STK25 COPS8 DAD1 PSME4 TUBB4B SACS EIF2S2 ACSL3 POP4 TBX1 WDFY1 BCORL1 UBE2T ACAT1 TMT1A DCP1B QSER1 DDX17 NOC2L CNOT4 RBBP7 CD2BP2 NELFE ZFP1 VRK2 PPHLN1 RPL27 CORO1C ALDH2 SYAP1 RAB3GAP2 ZC3HAV1L MCM3AP SURF6 C1orf52 NOL8 DFFA WBP4 NBEA COPA KHDRBS1 UNG DIS3 NECAP2 HSPA4L NSDHL IST1 TELO2 DHX16 SET MTA2 RECQL5 MRTFA ZCCHC17 CDK6 ARPP19 ZBTB9 DNAJC12 SENP1 NUP88 ANAPC1 RANGAP1 PSMD6 AGPS TSR3 MAPK1 PLA2G4A AIP PSME3 SCRN3 GXYLT1 CBL RNPEP RFC3 CKAP2 INTS4 COPRS ERCC6L CAPZA1 ACBD3 FBL PUM2 PIK3R4 ZNF629 NCK1 API5 KRT14 XRCC5 DIAPH3 ARPC1A G3BP1 MSTO1 NUFIP2 NUP98 LIN54 ELAVL1 CRIPT CHMP4B ETAA1 APC NOP14 DHCR24 DNAJB12 MRPS14 RIPK2 GART EEF1A2 AK2 EIF4G3 C1orf174 RPL4 EGLN1 TRIO SAP130 LIMD2 SURF4 AP2B1 METAP1 RAPH1 COPG1 TUBB6 UBE2O CCDC174 ACTB TCEAL4 NSMCE2 ERC1 KIAA1671 NDRG3 RAB11FIP2 SCYL1 PPP4R3A NUBP2 YWHAE CD2AP ZNF687 ILKAP NCOA5 FAAP20 ABI2 TAF6L PABPC1 TMED10 MRPL53 STT3A UBN1 CSRP2 CCT2 TARDBP DHX8 PIK3C2A PRPF4 NOB1 KIF4A METTL3 MKI67 ZFR RNF214 GNL3L AFDN XPO1 NAT10 MEIOC PRPF6 DDX52 GNE MRPL12 ATP6V1A NONO NMT1 WDHD1 MAP2K2 EEF1G DDX50 MTHFD1 N4BP1 MED15 MTPAP EPRS1 DDX56 PI4KA POLA1 PRKCD AP3S1 CBX3 WDR45B PGRMC1 SRSF3 ATR SH3GLB1 AUNIP CELF1 SEC24B RP9 RPS19 TCERG1 CENPC ATAD3B MARF1 CFAP20 RNF10 ALG1 CORO7 RRP8 TAB1 ARL3 HSPD1 ZNF696 RPS7 DRG1 KRT78 NCK2 PROSER2 CCNT1 SF3A1 SFPQ NUP153 PABIR2 RUVBL2 KIF11 SLC25A4 SNF8 SIPA1L2 CSDE1 MRPS9 WASHC2C TM9SF3 RAD51AP1 MPG EFHD1 PSMG1 EIF3D SORBS3 SRRM2 SF3B1 CTBP2 EEF1B2 RPL19 CDC73 HNRNPH3 BRIX1 ASPM DYNC2H1 BRCA2 MBNL1 TRMT112 NUP43 HNRNPAB ST13 ADSL EHD1 ACACA NCAPG LRIF1 NANS TUT4 PDLIM1 ZC3H14 EIF4H FIGNL1 DYNC1LI1 EIF4A3 HLA-C ZNF773 DHX9 NSFL1C NUSAP1 CGN HSP90B1 TMEM205 S100A9 EFHD2 BAG2 TUBA1C POLDIP3 C18orf21 HNRNPR PXN STRBP CDKN2A PDIA3 IPO4 LENG1 RPLP2 NASP EYA3 MIF NT5DC1 PHF23 RPS26 SH3GLB2 TTC28 KDM5C CAD HSPH1 ATP6V0A1 PHKB POLR3C GPATCH8 CDK5 TRIR FLYWCH2 PDS5B SAR1A STMN1 UPF3B IRF2BPL CNN2 GRK2 VDAC3 NDC80 PGAM1 IRF2BP2 CAPZB NTPCR MYO1C CUL2 CEP170 WIPI2 GAB1 FAM91A1 NCBP2 TMEM97 WBP11 RPL27A NCBP3 MARCKS SUN1 XPOT PDLIM3 TRAP1 EPC1 POLR2B TXLNA DNAJC17 ZNF189 TSC1 CKAP5 RCL1 RBM33 RAVER2 NOP9 MAP2K4 ANLN KIF20A MYL6B NOP58 TAF9B CISD2 TLN1 ANXA11 CUL4B SEC23A ATP5F1C CREBBP IBTK HEXIM1 HEBP1 FLII CCP110 CBX2 C1orf198 DENND4A PAIP1 PRDX3 RPL35A R3HCC1L GSTM3 LUC7L DIPK1B TTN N4BP2L2 PHF5A RRP1B NCOA7 SNRNP40 OCIAD1 SEC31A RBM39 NAA35 HNRNPD NUP205 RPL22 COA7 EXOSC10 TJP1 TFAP2A DRG2 ITPK1 SEC24A PUS7 EMC8 SSR4 NUP188 HJURP ARRDC1 RPL18A RIC8A UTP3 FRG1 HSPA6 ZNF598 PRMT7 RPS6KB1 KIF14 DDX1 RAB3GAP1 ORC3 RCC2 SGPL1 BAIAP2L1 ANKHD1 VEZF1 SUGP1 SEC23IP GOPC ZMYND11 NACA PTDSS1 EIF3L CEP41 CZIB UPF1 LMO7 MAGED1 DTNBP1 ZKSCAN4 YTHDF2 TMEM33 ACTG1 CHD1L AVEN KRT2 DSN1 CHD4 CAMK1 ACP1 VAPA RPA1 CDK1 EDF1 GNL2 CEBPZ RNF8 EIF2S1 GFPT1 AIF1L ETFB PDCD5 PAK4 NOPCHAP1 TWF2 RDH11 TOMM40 KLC2 ZBTB11 PSMC5 ACTR10 LARP6 RAB11FIP1 RARS1 TLE3 DNAJC13 H1-4 ADSS2 LYPLAL1 PHAX TWF1 PPP1R10 RAN EXOSC9 SCML2 SACM1L RPS6 LYPLA2 CLASP2 CPSF4 NDUFA10 CDC20 RAD18 RPTOR MTREX MFF INCENP RAC1 BCKDHB RPL14 LENG8 ALB MAP7D3 KPNA6 HAT1 GTF2F1 CYFIP2 RAPGEF6 KDM1B TXNDC5 CLK1 IRF2BP1 HELZ MFAP1 SBNO1 RFT1 NEBL DIDO1 CCNA2 CLTC TTC1 BOD1 ZNF146 PPP3CA INTS12 PSMD14 KPNB1 GTF3C5 CLK3 SLC4A1AP CNBP MPP1 VBP1 ZNF143 INPP5F TMED9 MOCS2 LUZP1 CFAP97 PRC1 ATAD2 ZC3H4 WDR3 RPS4X DDX5 TENT4B TRIM24 HOXD13 IRAK1 ILF2 PPP1R13B MASTL CDKN2AIP RAB6A RRP9 ARID1A AASDHPPT DYNLL2 SDAD1 STAM2 RPL36A WAPL CWC22 SUGT1 EIF3J SLAIN2 AGFG2 TAF3 ADD3 DNAJC9 GLE1 SDHB FASN C1orf122 MNAT1 CNOT1 GTF3C4 RPS17 KEAP1 NOSIP LMF2 LSM14B STT3B SLX4 VKORC1 MAP7D2 SNX6 TRIP6 SRM TTPAL SOAT1 PRPSAP1 PDCL3 BCAT1 HSPE1 SENP2 TBCD HNRNPA0 KMT2A SASS6 RAF1 ALDH7A1 PRDX6 MTR ORC5 SF3A3 KNL1 RPS2 CWC25 CCNB1 AAAS SNX1 PCCA RFC1 AMOT CEP85 DDX3X JPH1 ARPC5 NUP62 LPCAT3 CHAF1A NIPBL LDHA BCL10 KRT10 SPEN CAMK4 BUB1B DHX38 ORC2 SNRPB PABPN1 CYB5B SUB1 SMG9 PRDX1 PRRC2B PDCD6IP DDX46 RPS23 FAM53C ALX1 KPNA3 CAP1 PRDM12 NR2C1 NF1 ZNF620 CIAPIN1 ALKBH2 GLI3 CSNK1D PRPSAP2 ITPA ATAD1 PPIE GATAD2A MSH6 ZNF655 ARHGAP21 TAB2 NUP35 EPB41L2 TUFM CASP2 PCYT2 HADHA CEP43 TRAPPC8 HCFC1 UTP20 ADISSP EPB41L3 LARP1 STRN4 VARS1 GSTCD CLIC4 MPDU1 PWP2 ZC3H11A SMG8 ZNF768 CHERP SCRIB SNRPA1 ZNF512 C11orf58 HSP90AB1 SENP3 ELOA EIF3H PLCB4 ATXN2L LSM14A MAPK1IP1L POLR1A DHCR7 BCLAF1 TMEM161A RPS5 PLIN3 RADX ZNF24 ERH BLOC1S2 CENPF SH3PXD2B ZNF776 TMSB10 PPP2R2A TECR BRCA1 AKAP8 EIF3E PREP GPS2 SNX4 CHMP4A UFD1 PATZ1 TRIM25 ALDH18A1 TBCE PEAK1 TUBGCP2 CASP3 AURKB TTF2 TXN RBM22 PUM1 NAA15 CASC3 POLE CAMSAP2 ZNF787 DHX57 VGLL4 URB2 ASCC3 EIF2A RPL12 BZW2 KIF13B DUSP11 LRRC40 RPL10A IPO8 JUP NUDT5 NHLRC2 PCBP1 ESF1 CDK9 TCEANC DTL MTMR6 SPTY2D1 FABP5 OXR1 RTN3 RPS24 EEF2 SEC61A1 ATG4C EEF1A1 B3GALT6 TRIM33 RPS15 YY1AP1 FLNA CRTC3 UBR4 SALL2 RACK1 RBM26 TXLNG SOS1 CSTF2T ECI2 KDM3A FBXO30 SART1 POLD3 EIF4EBP2 DDX6 RBM27 DSTN U2AF2 CLUH SHPRH GTF2E2 EIF4G1 CFAP298 PAPOLA HLA-A RPL28 PPA1 WIPF3 RESF1 OCRL HBS1L KRT76 CLMN MARS2 NOM1 NECAP1 VIM KIAA1143 RSBN1L FUBP1 SCOC PPP1CA COBLL1 RPS3A ZNF703 LRPPRC HDAC1 SNRPE ENO1 SUCLG2 NEK3 COPS3 KRT9 NCOR1 CDC37 CWF19L2 CHMP2B ARHGAP11A BCAS2 CDK2 PKMYT1 UBE2M TMPO DNAJC8 THOC2 PSMD12 SLK ARL2 HAUS6 CPSF2 HTT MBOAT7 GTF2I PTAR1 EIF5A ANKRD17 SLC7A1 FOXK1 MYBBP1A HMGB2 RPS29 SUGP2 TPX2 RPL7A CTU1 TIAL1 PHKA1 NKRF PTPN11 NBN PBK KIF5B H2BC11 RPL5 USP34 CACTIN DSG2 PRRC2C PSME3IP1 NCOR2 NSD1 NANP PPP6R3 RFX5 PSMC2 SMARCB1 INTS2 DDX42 DNMT1 CTDSPL2 XRN1 GTF2B RPS13 KIF18B SQSTM1 CCT5 MED23 CCDC47 PRAF2 CDV3 GNL3 DHX37 USP24 MCM6 PPP1CB PAXX NFRKB UBE2D2 PDAP1 THUMPD3 TOMM34 SRP72 VPS72 TCP1 ZNF48 NUCKS1 KRT16 TACC3 MBD3 RANBP2 CRK PSMD4 CCDC50 FHL1 ZNF516 TRMT11 STAU2 TMEM9 NOL6 SLC25A10 G6PD FHOD1 VAPB ADCYAP1 RPL7L1 WDR70 GGA2 CHAMP1 ULBP3 SUPT16H WDR44 ZC3HAV1 FAM193B PDLIM5 FITM2 SERBP1 GBE1 H1-2 KDM2A LRCH2 CDC42EP1 RPL3 FOXC1 BCAP31 NUDC EHBP1 HSPA5 FAM120A TIPRL U2AF1 RBM4 DNAJB4 JUN ATP5PO GSE1 DNAJA1 SKA3 FBXO5 FIP1L1 BRD4 PCF11 METTL13 PLEC RRM1 HNRNPDL EIF5B NUP155 POLR2A CFDP1 CACYBP ZCCHC8 CLIC1 BAIAP2 TMED5 SMPD4 ELP1 PLEKHA5 TUBG1 SHB PRMT2IP SAFB2 PRPF3 MACROH2A1 ASF1B FBXO22 RGS10 MAP1B RPL13A MZT2A LAS1L VCPIP1 REPS1 PHF6 ISG20L2 CUX1 TDRD7 ARPC2 G3BP2 MRNIP ZNF512B KIF2A PLRG1 HCCS ABHD16A CRKL ESS2 STX5 CNIH4 EZR CBX8 NDUFA8 SACK1H MRPL22 MLXIP STAM ZC3H15 RTN1 AARS1 CDCA8 COIL GPKOW PALS1 APEX1 RBM12 RPL21 RPLP0 ILF3 EIF3C PIAS2 GCC1 BCOR RPP38 CGGBP1 TBC1D7 SMARCC1 DNAJB1 MYO1D STARD9 SAP30BP CAMK2D UTP15 CCDC138 SND1 ABCF2 SMARCE1 VDAC1 ZNF592 SDE2 GABPB1 NUDT3 MMS19 TRPT1 STK3 POLRMT LIN9 TUBB2B THOC3 TRUB1 SLC33A1 RPAP1 NUP133 RFC4 SON SYF2 STIM1 UBAP2 HOXA10 TXNDC9 RPL15 LARS2 HNRNPUL1 USP54 DPH5 HMCES UGDH SPAG1 ZNF195 FAM114A2 SAMHD1 FKBP5 NDUFB9 HROB COPZ1 VIPAS39 MT-CO2 RANBP3 CAMSAP3 ARGLU1 THYN1 BAG4 MIS18A ARFGAP1 ACTR2 MKRN2 TYK2 PFDN6 PYGB PHB1 P4HA1 DNAJC10 PHF3 STXBP5 NUFIP1 GLA EEF1D PIN4 POM121 CAND1 PRR14 PRMT5 RPS18 TRIM4 ATP1A1 AHCYL1 OGT ATXN2 CDCA5 CNN3 DVL2 PDLIM4 XPO7 PPME1 AKT1S1 CDK12 STAMBP ECHS1 PHF8 OGA ALKBH3 PRPF40A EIF5 PRUNE1 NUMA1 UQCRFS1 PDCL CCDC120 SNCA HEATR1 DARS2 PICALM SMAP1 THRAP3 ZNF217 RNASEH2B SPTLC2 RPS27A EWSR1 XAB2 NCKAP1 EPB41 STIM2 UBXN6 GPBP1 UTP18 PRPF18 FEN1 MDN1 GLCCI1 HACD2 DOT1L PFDN2 WDR24 NOTCH2 GTF2F2 MYH14 SRRT TYMS SSRP1 CKAP2L PDHA1 DNM2 PHC2 IGBP1 CBS GNAI3 SF3B2 KRT24 HNRNPA2B1 POLR2M GNAS CLINT1 LTN1 SRP68 ZFAND6 RPSA RPS20 TBL3 RAI1 H1-0 FXR2 SNRNP200 RRM2 ESYT1 TANC1 XPO5 TNRC6B ABCB7 C9orf78 YEATS2 CAPRIN1 H2AZ1 CCT7 STRIP1 MRFAP1 TRAFD1 RBM17 OLA1 ZNF770 APBB1 VASP PPP1R12A UBAP2L SPART PHGDH NRDE2 NAE1 TTC13 UBA1 KRI1 UBN2 TBC1D4 WIPF2 USP14 GTF3C2 YWHAQ TRIP12 RNF25 OTUD5 ZRANB2 CSE1L BUD31 YTHDC2 CCNK KLC1 AARS2 ENSA ABL2 ZFP36L2 MSH2 TAF6 HEATR3 TES MNX1 UBA6 RREB1 AHNAK ZNF22 CSTF2 TJAP1 DCTN4 PDCD2 ATG3 UBA2 ILK SOX21 TTC4 NOLC1 RPL9 IFT27 SNRPB2 HNRNPK PLS3 RPN1 WNK1 PSMC3 ERBIN CNOT10 CMTR1 DOLPP1 FMC1-LUC7L2 SNW1 BCCIP NPEPPS USP48 SRA1 ALMS1 MAZ S100A11 RPL11 USP22 OBI1 AAMDC DNAJC7 SNX5 PRIM1 UBXN7 AHCY LATS1 ABCE1 MSL1 USP36 USP7 CCT4 LCOR CCDC59 GPN1 SLAIN1 LDHB DHX30 POLR3A MCM7 EDC4 SLU7 LARP4 NUMB ZNF326 PFKL LTV1 DCP2 UBE2V1 RBM5 CRNKL1 MGST2 CCDC88B NEK1 PTBP1 HNRNPM SRSF10 FXR1 EIF4G2 PTGES3 GAK CHMP5 MCM4 RTF2 ATM AHCTF1 KIF18A XRCC6 TASOR STRAP STOML2 NFATC2IP SLC25A5 TLE4 NUP54 NUP85 LUC7L3 CALD1 POLR3G RBMS1 KNOP1 MAT2A LSG1 AP2A1 C1orf35 GPATCH11 ARFIP1 CCDC124 NOC3L STEEP1 KHDC4 SDCBP ARPC1B CTNND1 TUBA1A IRS4 PSMD13 POLR3F AKAP11 FAM171A2 BCAS3 TMEM201 PINX1 MLLT6 GPATCH1 CSNK1E NCAPG2 MCM10 NOP2 FAM117B CERS6 PLK1 BAG3 EDC3 SPDL1 CTNNA1 HNRNPC SECISBP2 EIF2D KDELR1 TRIM28 RPL10L PFN1 IQCB1 ALDH1A2 UCHL5 KNSTRN RPS8 CHTF18 OTUD4 TAF15 TUT7 DNMBP TRRAP MYCBP2 ADNP USP10 ZMAT2 RABL3 PRPS2 SESN2 SF3B3 CNOT12 NUMBL MAPRE2 LBR MED16 GHDC DYNC1H1 NPM1 BPNT1 MYO6 FUBP3 NUP214 KPRP DOCK7 FAIM ALDH9A1 ARF3 AGTPBP1 DSP RPS3 ZC3H7B UBE2Q1 PFKP JPT1 SEC24C EMD TOP2A CUL3 RPS21 SSB PRPF8 TBC1D15 LIMD1 LIN28B AHSA1 CECR2 ELF2 ABLIM1 MCCC1 RAB5C YLPM1 MCRIP2 MON2 S100A8 TFIP11 TOMM70 USP39 SLC25A6 CCDC85C ECD FERMT2 ZNF318 L3MBTL2 GNB1 TPD52 YJU2 FANCI DDX47 NKAP MSH3 NUDT21 MYO1E CWC15 PAICS L3MBTL3 GIT1 MICALL1 YARS1 VDAC2 HINT1 WAC AGK USP4 GPATCH4 MARCKSL1 MAPT CAMSAP1 LGALSL TBCB ZNF557 BLOC1S4 QNG1 TUBB8 TNIK PFN2 RPS10 GCH1 MPHOSPH6 RBM6 ADAR PGAM5 DDX24 FARSA ELP4 KRT77 ACTA1 ZNF362 ARK2N ZNF638 NEK4 TOPBP1 SUPT20H ZC3H8 FKBP4 CCDC137 ASCC1 EIF3G POLA2 GABPA ACAD9 GATAD2B TARS1 DDX39B PSMC4 DTWD2 RHBDD2 SBF1 SMARCA4 SEC23B PGK1 TTK HNRNPA1 EIF4EBP1 SLC6A15 NAP1L1 GBF1 KHSRP RPS16 SNX2 EFNB2 LCLAT1 EFTUD2 NAP1L4 MED27 NFKBIE PALD1 TNRC6C BAZ1A ESAM BAZ1B RPAP3 BIN3 EIF3F WDR75 SNRPC CUL1 ABCD3 MED12 CKS1B DDX18 ABCA4 DNAAF5 PAK2 SYNCRIP RIOK1 PIN1 GDI2 SRP54 LLPH PDLIM7 HRNR BMS1 HSPA4 NAA10 TRMT10C LAMTOR1 MRI1 CYFIP1 NSD2 UBE3C CXXC1 ZBTB21 CSNK1A1 SIPA1L3 RPS9 DENND4C MAML1 PPID ZNF644 RUVBL1 HNRNPF RRS1 PSME1 MRPL38 BLM MED1 C9orf40 GARRE1 PARD3 PUF60 ALG10B EIF4A1 GPRASP2 PGM1 ATAD5 SKIC3 SETD7 PPIL4 ARID3B NT5DC2 NUDCD3 PCBP2 RBM10 ATP2A2 DBN1 URB1 BYSL SNRPD3 SRPRB SLC44A1 RLF RBM7 TARS2 RPL13 SLC3A2 XIAP GCFC2 FCHSD2 BUD13 ANXA6 DDX21 RPL36 MTHFD1L MYH9 ARHGAP23 GSTO1 SLC25A1 PHACTR2 MGA RPL23A CENPI RBPJ MEF2D MAGOHB CTTN PCID2 PCMT1 MACO1 TAF2 SCYL2 CTPS1 GANAB SART3 U2SURP STAT1 LARP4B PRKRA CWF19L1 HAUS3 GPATCH2 PRPS1 PARP1 WDR41 CLCC1 TCF3 NUCLEOLIN COXFA4 MAVS NSRP1 XRN2 CCAR1 MRM3 COPB2 RRP15 PAXBP1 UBXN4 TDRD3 NTMT1 TIMM50 SIN3A NRBF2 ZNF148 SERPINB3 ESPL1 CDX2 RAB10 MRPL37 MTOR ALDH16A1 MED8 MARK2 THG1L SIX4 TLK2 HNRNPL NCAPD3 DDX41 EPHB3 RBM25 PC UNC45A TFCP2 ARFGAP3 HDAC2 CHD1 VANGL2 CETN2 HK2 KIF22 PPAT RPRD2 ZW10 ZMYM4 CFAP36 KIF1C CHAF1B TCF7L2 ATP5F1A PPP1CC NDUFB10 MRPS21 PYM1 UMPS DPYSL2 IPO7 DDX49 BBX HK1 HAUS8 SENP6 NCAPD2 ZC3H7A PKM PYGL KATNB1 YEATS4 UIMC1 RAD54B LRRC59 LPP DDX20 SMG7 RACGAP1 CCT8 GLRX3 MAP4 ZNF207 RPAP2 RNF114 LIG3 RNF169 GOLPH3L TSLIG2 PEX19 HOXB9 MAP7D1 JADE3 PKN2 FOCAD SNAP29 PPIA RBFOX2 CWC27 HDGF MECP2 RABGEF1 AURKA NOL9 FKBP3 COPB1 PTPN13 IDI1 ZNF624 SH3D19 DCTN2 CPNE3 CPLX1 PRAMEF4 ABCF1 PRCC RAI14 TNPO1 EIF2B3 QRICH1 PRKDC SYNJ1 DDX27 NARS1 NUP93 EIF4ENIF1 HECTD3 SCAMP4 SNX17 NKAPD1 GTF2A1 ACTR3 TBC1D13 RPS15A GAMT EBP RNF213 RPS12 SMNDC1 FCF1 QTRT2 VKORC1L1 CYB5R4 SMG1 LASP1 NSUN2 FAM50A MTCH2 RO60 UTP14A EIF3K WIZ STRN3 FMR1 TP53 KIAA1191 IARS1 PES1 TPR RNH1 WDR33 PPP1R9B DAZAP1 CHORDC1 NUP107 TOE1 CHD8 CBFB RALGAPA1 NDUFV1 DHX15 RNMT NVL MMGT1 ARHGAP1 XRCC1 CKB CDC25C PARS2 WTAP DDHD1 PDCD11 RPS28 EMSY RIPK1 CDC40 KRT1 SLITRK5 POGZ ZNF555 SF1 DHX36 SPAG9 CUEDC2 FBRS DMD GTF3C1 RNF113A TEX264 AKAP1 ZCCHC9 DNTTIP2 NUS1 ADNP2 KTN1 NDC1 SNX3 ALKBH5 PALLD PHACTR4 TUBB2A MARK3 LZIC ZNF830 PQBP1 NELFA DICER1 CCAR2 PYCR2 NCDN TCEAL1 DLX6 CC2D1A HAUS2 CIP2A ALYREF S100A7 SMARCA5 TTC39C NRAP EI24 ECPAS RPLP1 HSDL1 AFF4 RALY ZNF317 NBAS RPS25 NOP56 ATF7IP ARHGAP17 ANKS1A NIFK SUFU LZTFL1 RAB21 DLGAP5 GJA1 RBBP6 BICD2 CEP55 DDX51 TARBP1 RPS14 FAM107B KIN DACH1 HSPA8 PDE12 SH3GL1 CDKAL1 ARHGDIA IARS2 SHTN1 ARCN1 DBNL ZNF622 TP53BP2 TACC1 PGD SNRPG GCN1 HDLBP TMOD3 KIF23 RPS19BP1 TALDO1 TJP2 TCOF1 GMPPA MTDH KPNA1 SNAP23 TRMT1L NUDCD2 GATD1 DUSP12 SLX9 MRE11 HS1BP3 HACD3 KRT5 CSNK2B ZYX ARFIP2 SCFD1 RRP12 RPL34 UQCRC1 UQCRC2 IGF2BP1 WASL NOL11 STUB1 PPAN SRP14 ZMYM1 POP1 FTSJ3 AP1G1 PSPC1 CBR1 EIF3A NUP160 DARS1 COPS7A NPLOC4 MAP3K2 VTA1

Column: ppat.1009412.s010.xlsx-ORF3A-GENE
Genes (2235): FLG2 HSPA5 HCFC1 ZNF592 CKAP2L ELMOD2 TTC28 RBM4 GRK2 SPAG7 NSRP1 UBE2V1 NFKBIE CSRP2 MYCBP2 LPCAT3 RBM33 IFT27 RAB29 MACROH2A1 RCL1 RPL11 CHD4 RIPK2 SRRM2 MZT2A PPHLN1 RBM27 TBC1D13 H1-10 PTDSS1 STIM1 CDCA5 OXSR1 PTAR1 RBM7 DARS2 MTREX STUB1 GDI2 ERBIN RPS8 NAA35 TIMM50 SNRNP200 TRAP1 DAG1 KIF18A HSPD1 NFXL1 WDR18 GLI3 SENP3 GAR1 NDC80 MRI1 NIPBL UGT8 G6PC3 UBN1 BSDC1 GEMIN5 ATAD1 RBM17 STAT1 STEEP1 TJAP1 PRPF4 STOML2 HEBP1 MCM7 VCP CENPV ATP5PO NUP88 TPX2 RPS17 NDUFB10 NOL8 MAT2A MECP2 ARPC1A RAB13 PGRMC1 PAIP1 MYO1E SAR1A EDC4 PC TRUB1 CLINT1 FXR1 NRDE2 RPS10 ERGIC1 PARP1 SUFU PSME4 HNRNPUL1 ERC1 GSE1 RRP15 PPP2R1A PRRC2C RPL13 MPDU1 BRIX1 ELOA ZNF280C FBXO5 CFAP36 TBCD RPS26 C1orf198 CHERP DICER1 HNRNPK HSP90AB1 CTBP2 EWSR1 MARK2 TELO2 UBAP2 PELO ELAVL1 TMEM109 SEC16A PALS1 CFDP1 FAM50A SENP6 LDHB ACTA1 SEC24A PFKP CNOT10 IRF2BP2 ARG1 CCT8 KLC1 TCOF1 NOP9 MCMBP SERPINB3 AGPS NUP35 TAB1 KPNA6 ADNP2 GPT2 MMGT1 CAPZA1 CUEDC2 MYH9 ZC3H8 MRPL12 MTOR TUBB8 CASP3 CCDC174 SNRPG RAB5C RPL27 RTN1 SNX1 SLU7 CCDC8 DHX29 UBA1 CPSF6 AKAP11 SACM1L ZC3H15 KNSTRN MCM10 TBC1D2B MRM3 EPB41L3 SLITRK5 ANKS1A PPP6C USP22 SLC38A2 BLOC1S4 HTT DDX56 EIF4G1 DDX6 SSR4 TOP2A WDR24 PRMT7 ATP6V0A2 NUP42 EPRS1 CDC40 SESN2 PPP1CA NAA25 POLR2B PHKB RAB10 HSPE1 DDX21 CEP85 BCL10 TMEM33 HLCS SPTY2D1 TEX2 UBE2D2 EIF4G3 INCENP SH3GLB1 POP1 ARHGAP1 CACTIN RPL37A ARHGAP21 ERCC6L SLC19A1 PDLIM3 AKAP1 YY1AP1 DDX54 TFAM SMAP1 PYM1 AP1G1 SH3GLB2 SEC61A1 ZNF148 RAD18 RBBP7 CCDC47 CACYBP SRA1 SUCLG2 TAF9B SUPT16H ZNF768 NFX1 ST7 HS1BP3 UBE2Q1 S100A11 INTS12 RPN1 GRB10 HLA-C PARS2 EMC2 EMSY KIAA0319L CDC20 GBF1 RPS6KB1 NACC1 ADSS2 HECTD3 TXLNG FAM91A1 GCC1 DHRS7 SLC33A1 MRPS14 GATAD2A BNIP1 RAB6A CTTN PAPOLA ELF2 RPS7 NVL GAMT PSMD13 STT3B SLC1A5 RLF RBM39 ZC3H4 HSD17B12 HEXIM1 BLZF1 SCYL1 ATP7A RTKN GTF3C5 MRE11 IGF2BP3 RPS15A R3HCC1L LRCH2 EIF2A DTNA ZNF22 EIF2S1 HNRNPM NECAP1 COXFA4 ACAA1 MPG DYNLL2 PEX11B MTMR6 LBR PRAMEF4 LIN52 NSUN4 ATXN2 LTV1 ARHGAP17 ZFYVE9 PKN2 RANGAP1 AHSA1 EFHD1 DCAKD XRCC6 ATAD2 RPS13 EBAG9 CFL1 TBC1D15 RPL10L KIF1C CCDC88B GARRE1 PINX1 NOC3L HNRNPH2 P4HA1 RAB3GAP1 ADAM15 HACD2 RPS4X RUVBL2 NR3C1 MFF BYSL SAE1 CC2D1A CAMSAP2 RRP1B RAC1 USP9X TAF3 TAF2 AP4E1 TUBB6 MGA GPATCH1 HSPA6 SNX17 IPO5 PDE12 IL6ST MRPL22 COA7 PRDX1 AP2A2 LASP1 ASPM AURKB SSR1 TMEM41B GATAD2B POLA1 DNMT1 HSP90AA1 ACTR3 STRN3 NOL6 MAPK1 NBEA RPAP2 CALD1 GPATCH8 PDCD11 ZNF776 KHDC4 PTGES3 API5 EPB41L2 DCUN1D5 TUT7 SPAST VGLL4 RPLP0 PPP1R10 BRCA2 PKMYT1 SUPT20H KDM4A RACK1 CHAF1B FOXC1 CUL4B TSR3 RPL3 PIGO SLC75A1 ATP2B1 FAU H2BC11 CPSF7 DDX24 NOS1AP DDX17 NT5DC1 S100A9 ZNF281 PCMT1 MLXIP SON STARD9 LRBA TTC1 USP7 LPP SF3B2 CCAR1 NUP98 SCD5 GCN1 SAMHD1 IRF2BP1 URB2 NEBL EIF5B FAAP20 NUCLEOLIN EIF2D TBCE RACGAP1 FLVCR1 HK2 UBXN7 HAUS3 ALB LNPK TAF9 PHGDH ZCCHC17 STX5 APOBEC3C PTPN1 PYCR1 TPR USP48 CFAP20 DOLPP1 FLII SENP1 LCOR KRT19 DNAJC10 GNL3L MAGOHB EMC8 CAMK1 DLGAP5 LMO7 CCT5 CKAP4 GPATCH2 BCLAF1 STAM RBM25 SEC23IP MRNIP FANCI WASL NDRG3 EIF3L ZDHHC5 RPS6 PRDX3 HSPH1 VTI1B AFDN STON2 ILF3 TRIP11 DNAJC13 FBL HSDL1 MSTO1 LENG1 MYO1B DTWD2 AKAP8 SURF6 NUDT21 PGK1 CD2BP2 MMS19 NUP214 PCDH7 SAP30BP ITSN2 NDFIP1 RHBDD2 SIX4 TOMM70 BASP1 FBRS SH3PXD2B LSM14A MAP7D3 TTC39C ABHD16A WDR25 ORC2 TBX1 SRP14 GPKOW TPD52L2 ATP5F1C GANAB XPOT ATP6V1A KRT25 RPL7 SRPRB ENSA CHMP4B ZBTB9 TMEM9 TNRC6B RPS6KA1 NOM1 SYNGR3 EIF4G2 MIPEP USP3 SBF1 PSME3IP1 CYB5B CSPP1 TSLIG2 UBR4 ATP6V1B2 SENP2 CHD8 PGRMC2 EHD4 EGFR KIAA1143 CREBBP LIN9 LUC7L3 KIF11 NDC1 SNX2 CCP110 MCM3AP CLASP1 ABCA4 ZMYM1 KIF1B DCP1B KEAP1 C9orf40 GTF2I PCBP2 HROB SALL2 HUWE1 SPTLC2 PRPSAP1 EIF3E KIF23 TNS3 KIF20A AGFG2 PGAM5 HOXA10 MAP7 CHPT1 CCDC124 ORC3 FASTKD2 NCK1 ANXA2 PPP3CA NUDCD2 NUP93 GTF2F1 PRAF2 NUDT11 CDC42EP1 GTF3C1 CD99 HERC2 EI24 RBM6 TMEM131 SECISBP2 NEK4 SPATS2L CGGBP1 PGD SF3A1 CDK13 TASOR RRP9 MEF2D CBX3 PRDM12 GTF2A1 SMARCE1 ATP2A2 SF1 TRIR RO60 WIPF2 DDX5 NDUFB9 ACP1 CISD2 NOTCH2 UBE2T PPIA PCBP1 DPM3 IPO7 SRP72 PYGB ARHGAP11A HNRNPL SEC23A ARFIP1 HRNR DVL2 JPH1 HNRNPD NCDN OSBP UBXN4 TIAL1 MCM6 GOLGA2 SNRPB EDC3 SBNO1 BRD1 HELZ DNM2 REEP2 EIF3J FLYWCH2 CRTC3 RAD54B FBXO34 RPL7L1 UCHL5 MTPAP PSMC2 HEATR1 GPBP1 TES CCT7 THOC3 SHROOM3 GSTCD DENND4C PSPC1 SLC25A6 PPP1R13B IBTK DPY19L1 APBB1 RPS28 ZNF512B LIN28B PSMC5 TANC2 ARID1A ATF7IP CUX1 GGA2 TUT4 HAUS6 VMA22 DHX30 TWF1 PITRM1 STMN1 YTHDF2 SMG1 USP15 STXBP4 ELAC2 SOS1 ESF1 KIDINS220 RPRD2 NPEPPS ANKRD27 OCRL XRN2 BAG5 ILKAP IPO4 AP3D1 EIF3F ZC3HAV1L RPS24 CBR1 SET LARS2 ITM2C LGALSL NCK2 CSTF2T ZNF638 NUMB MINK1 GNE HK1 RAI1 POLR3C VPS26B PIK3C3 DUSP11 SELENOI HSD17B4 NUMBL AP2A1 FAM117B INTS1 DNAJB1 CORO7 VTA1 IGBP1 BAG4 EPHB3 RNF114 SKA3 AP2B1 MTA1 CKAP5 ESPL1 MAP7D2 DDX3X SCAMP3 CAPN2 GPR50 PLEKHA7 LUZP1 RPL4 QTRT2 PAK2 ZNF207 ARFIP2 USP54 NDUFA10 COIL ANKLE2 VASP RIC8A RCC2 TLE3 HOXD13 DDX52 KDM2A RPS9 PHB1 RABAC1 PGM1 NDUFA8 MKRN2 FARS2 RNF213 CDV3 CENPF PHKA2 RPLP1 VCPIP1 COPS3 ZC3HAV1 MAP3K7 CFAP298 COPZ1 BUD31 CBS BAG3 SH3GL1 DENND4A VAMP7 NOB1 H2AZ1 CTU1 IFNGR1 TCP1 CDK5 PHF3 CKAP2 CPNE3 RPS14 AGTPBP1 SHB S100A8 STK25 SLC38A1 PRCC EPN1 PPP4R3A COPRS LCLAT1 COPA NOP58 SPCS2 TUFM YIF1B HINT1 KDM3B MARS2 RTN3 RPL34 EEF1D RTF2 CENPC TSC1 BIRC6 WDR6 COPB2 MICALL1 HJURP TARS2 SRC LRRC59 CMTR1 SYNJ1 CCT2 MACROH2A2 LRIF1 VRK1 KRT10 AURKA TACC3 CHEK1 RESF1 HNRNPAB MBOAT1 PIK3C2A MTHFD1L DDX39B TBC1D22B EZR MAGED1 TTLL12 HACD3 FITM2 TIMM13 PAICS SIPA1L1 PPME1 CLIC4 EHD1 ECD RBM12 LYPLA2 NT5DC2 DDX51 RPS19BP1 ANAPC1 CAMK2D DDX47 ATG3 PTPN13 NF1 FBXO30 NAA15 ANKRD17 RPS3A CERS6 STT3A DOCK7 BLM PICALM SRM CDC25C SMARCA4 GPATCH11 TMEM97 EFTUD2 ZNF622 MAVS SURF4 ILF2 ITSN1 YWHAQ RAB21 GIT1 EIF3A KRT1 TFCP2 TENT4B KRT17 SCAMP4 METAP1 PRPF3 ARGLU1 POLD3 AUP1 TWF2 MT-ATP6 TMEM214 COPB1 NSUN2 FRG1 ECPAS SEC24B ZNF512 YIF1A SLC25A5 SACK1G AMOTL1 OTUD4 AP1AR TNRC6C FOCAD GTF2B YEATS4 NUP85 RRP12 NHERF1 RAB8A KRT73 CAD GPATCH4 NARS1 PEX19 HMOX2 SCML2 EEF1E1 EXOSC10 AHNAK PFKM LIMD1 NEK1 PEAK1 PAN3 WDR41 TRAFD1 UQCRC1 RPL10A ACTG1 RPS3 GORAB FAM53C DSN1 UBN2 CIRSR GJA1 ESS2 SMG8 MAP7D1 SNRPA1 EIF4ENIF1 TRIM33 USP24 SCYL2 MED12 FMC1-LUC7L2 ATAD5 FXR2 UBE2O LTN1 LSR NUDT5 MXRA7 IRS4 EMC7 SLAIN1 PAXBP1 EPB41 GOPC NELFB SGPL1 KLRG2 RPS18 IGF2BP1 PRUNE1 SDE2 PFDN2 INTS4 WASHC2C ESYT1 RAB9A ZNF770 NAT10 PIAS2 LARP1 PLA2G4A SCRIB MAP1B TUBA1A PTBP1 CNOT12 TOMM34 VPS39 SLC25A10 ERP44 UBE3C KIF22 SEC24C TYMS C1orf21 NOP2 WDR75 CELF1 ZNF24 HMCES PLK1 TRIM28 ALDH16A1 DIS3 HBS1L BOD1 ZNF687 MPZL1 SLC44A1 NSA2 ALKBH5 WDHD1 NMT1 TBCB RPL14 RRM1 SPRY1 HNRNPU GART NSF HLA-A ACTB PRPF18 NECAP2 RBMX CYFIP1 PES1 EFNB1 MTCH2 ZWINT SLAIN2 ZNF516 DIPK1B SFI1 FARSB GLCCI1 STX6 DDX18 EEF1A1 NCAPG2 CHD1L YEATS2 KRT5 CEP170 CYB5R3 DHCR24 CIAPIN1 TMEM51 INTS5 PRMT2IP C1orf52 CTPS1 FHL1 CLTC LYPLAL1 RPLP2 SHPRH AHNAK2 KRT24 CORO1C RPS19 DDHD1 SLC35B2 CCDC50 DAD1 GPRIN1 SDAD1 PSMD12 DCD ALDH9A1 C11orf58 MEPCE ACACA DDX42 TTC4 BET1 MRPL38 SDHB PDLIM7 SNRPD3 RADX SART1 PHB2 XRCC5 CDC23 CFAP97 TUBG1 ARL13B LYZ CEBPZ BAZ1B CCNA2 MNAT1 MTDH ABCF1 CPD ITM2B TTN HCCS ERH PPAN SNRPE HDHD5 BAZ1A SPDL1 B3GALT6 MYO1C ARL2 TOMM40 PSMG1 PAK4 LDHA RANBP2 GSK3A NCKAP1 HDLBP ZNF189 MOV10 NSD2 EIF4A1 NAA40 RBM22 PDIA6 IPO8 PHF8 SLC6A15 MON2 LPCAT1 AMOT CCDC85C RNMT EEF1B2 ZDHHC20 GPN1 CCAR2 PARD3 PHF6 KPNA1 RNH1 BRCA1 CBX8 SIPA1L3 BAIAP2L1 ZFC3H1 JADE3 ANLN G6PD ZNF644 HDAC2 SOAT1 GOLPH3L PLEC YARS1 PALD1 PTRH2 PDCD5 TRIM25 RBMS1 TAF6 STAU1 TTC27 SRRT ZNF703 NTMT1 NUDC AASDHPPT MATR3 FHOD1 SDCBP AK2 PRKRA SNRPD2 PFN2 WAC PUM1 CSE1L TECR ADCYAP1 KHDRBS1 SACK1H DARS1 PRDX6 RAB23 LLGL1 RABGEF1 TAB2 SEC63 MTA2 FMR1 RARS1 RBBP6 RPAP1 SMARCC1 DMD TRAPPC8 BRD4 CDC73 ZNF503 CSTF1 SART3 DNAJC9 DNAAF5 POLR1A ILK PABIR2 L3MBTL2 CCNB1 MYO6 PGAM1 STAMBP KNOP1 PATZ1 DNAJC12 NCAPG REPIN1 NASP RPS29 USP14 FIP1L1 PPP1R9B URB1 DIP2B DPH5 POF1B BCAS3 NOLC1 TRMT1L CYP51A1 SYAP1 USP10 RBM10 NIFK COPG1 HAUS8 DIDO1 SLC7A1 SFT2D3 UFSP2 GNL3 RABL3 ABCB7 VPS72 MED1 ATG4C SRPRA PQBP1 CCNT1 EIF3K ZNF830 SRSF5 IARS2 DHX16 XPO5 EIF4H RAB27A RPAP3 STEAP3 THG1L PPM1G GNB1 MCRIP2 ZMPSTE24 CSTF2 KIF5B MRPL37 KIAA1671 RRS1 POLR3A ARHGAP23 EIF3D FOXK1 PRPS2 DNMBP EIF3G YAP1 INO80 MSH3 TEX264 SLC25A4 ORC5 TTF2 RPL13A ZNF557 AARS1 RPL36A HAT1 ATXN2L ZNF629 RNGTT ALDH18A1 STXBP5 CLMN MOCS2 KDM1B GALK1 MBOAT7 LETMD1 KIF2A CRKL SYF2 C9orf78 HADHA RAF1 PSIP1 PREB DSG2 YIPF3 ACAD9 GPAT4 ENO1 SUGP1 MRPL3 FASN CETN2 ZNF598 CAMK4 LMF2 RHBDD3 CCDC137 WIZ DTNBP1 EDF1 CTNNA1 ASF1B POLRMT OBI1 LENG8 POGZ ANO10 MKI67 ZNF318 HNRNPF RPL7A ATAD3B CMAS CEP55 C18orf21 AFTPH YES1 DRG2 ARPC3 FKBP8 TCERG1 SYNCRIP RIOK1 KPRP RAB3GAP2 KDM5C PUS7 DNAJB12 ZNF624 ZNF317 STRAP SLC27A4 TOE1 NHLRC2 KIF14 CWF19L1 MRPS21 ARRB2 TLE4 ETAA1 UBFD1 UNK USP34 ABL1 CYFIP2 WAPL CKB H1-4 RAB11FIP2 NACA G3BP2 FASTKD5 TK1 ST13 OLA1 MEIOC LRRC40 PSMD14 ITPR3 CAMLG CLK1 DCP2 MAP4 VARS1 ARF3 BAG2 RAI14 FAM120A ARFGAP3 TRMT10C MCM4 ALMS1 PCCA STX10 LIG3 MARF1 MSH2 NUP133 HNRNPR FAM171A2 KRT16 DYNC2H1 TJP2 RPS2 CLCC1 MAZ TMED5 GLYR1 EDRF1 MIF N4BP1 AHCTF1 DTL DNAJA1 PCYT2 DNTTIP2 RPTOR PRKCD DHCR7 SNRPC SNX6 RPL18 AGK NPM1 C1orf35 DOT1L ZW10 AKAP12 PRRC2B APC NUFIP2 TXN BMS1 G3BP1 EPB41L5 KHNYN VDAC3 PHKA1 TNPO1 TTK OGT ECI2 PFN1 CGN CSTA ANKRD52 RAB11FIP5 TUBGCP2 PLIN3 IRF2BPL RPL23A BCKDHB ATM SNAP23 PROSER2 CAP1 NCOA7 CCDC138 IDI1 CDK9 TFIP11 VANGL1 H2BC26 CWF19L2 USP6NL PDCL LAMTOR1 KIF4A HAUS2 R3HDM1 ACTR2 THRAP3 AGFG1 NOPCHAP1 CEMIP2 PPIL4 EPN3 LIMA1 NOL11 PPP1CC BSG SACS MCCC1 KLC2 UIMC1 GNL2 CWC22 WDR33 STK3 EGLN1 CNN2 SMG6 NTPCR JPT1 CAMSAP3 ALDH1B1 NUP188 MACO1 NSDHL CUL3 VAMP3 AHCY AHCYL1 VKORC1 TOPBP1 EEF2 C1orf122 POM121 FLNA SND1 WFS1 AP3S1 PRR11 NRAP HNRNPA0 SF3A3 GPAA1 EIF2B3 BARD1 RFC1 METTL13 COPS8 TMX1 ITGB1 ZMYM4 DBNL UTP18 BCAP31 TIPRL TMPO ACTBL2 MTR PIGU YTHDC2 TUBB4B HSPB1 PRIM1 ADAM9 RFC3 EIF5 BLOC1S2 UTP11 CHMP1A KATNB1 FUS ZBTB11 ATP5PB PDS5B MSL1 RFC4 EYA3 PRPSAP2 PRKDC SNX5 RBM5 ITPK1 ADD3 SRSF3 MAP4K5 SERBP1 PSMD6 CWC25 MYO1D MPP1 VAPA UBAP2L PLD3 BPTF WDFY3 RPS23 SLK PUF60 SDK2 MTHFD1 GPR180 FAM120B KRT9 UFD1 NEK3 RPL28 DPYSL2 HOXB9 DDX20 CIP2A ALDOA ZNF326 MARK3 UNC45A DNM1L NCAPD2 VDAC1 RPS16 EBP TPD52 RPL21 HDGF SCFD1 STX12 PFKL HSPA4 VIPAS39 NUP153 TAOK2 CBX2 NELFE DDX27 LAS1L CAMSAP1 RANBP10 RAPH1 FCF1 ZC3H7B SNAP29 NUS1 LUC7L SUN1 CSDE1 ABCD3 KRT2 ZNF787 LRPPRC FAM114A2 GDI1 TNIK LZTS2 ACTR10 CHMP2B NAP1L1 BLVRA DRG1 SYPL1 ARPC2 RP9 NDUFV1 NOP14 RFT1 S100A7 FTSJ3 DIAPH3 BUB1B PPFIBP1 SIN3A EFHD2 ORC6 DHX38 TMEM161A PTPN11 ZNF217 RSBN1L HNRNPA1 PDCL3 HSPA8 GNAS SF3B1 IRAK1 NUMA1 RPS12 XAB2 USP39 BAZ2A PRPS1 SH3D19 DNAJB4 BICD2 MT-CO2 NOAZFP BRI3BP CSNK1A1 TBC1D4 AARS2 GAB1 CWC27 TCEANC SEC61B WNK1 CSNK1E NCBP1 KPNB1 JUP SIPA1L2 PSME3 GHDC GTPBP4 RAVER2 ALG10B CENPI TMED10 PPP2R2A ANXA11 IQCB1 ARK2N PWP2 ZNF765 GNAI3 RPL36 XPO1 CERS2 SLC16A1 L3MBTL3 UPF3B PXN MYH14 PDCD6IP ACAT1 MRPS9 GTF2F2 ZKSCAN4 RNASEH2B ZYX INPP5F DFFA KIF13B ARID3B RPS25 RPL19 CASP2 SKIC3 ZC3H11A NBAS N4BP2L2 RALGAPA1 APP ZFR DSC1 VAMP8 TRIO TAGLN2 RPL27A NUP62 CEP44 MASTL VPS45 FABP5 RRM2 SASS6 KNL1 MIA3 DHX8 THUMPD3 WIPF3 U2AF1 C1orf174 MARCKSL1 DCTN2 TUBB2A CNIH4 PSMC3 TMEM41A RAD51AP1 UTP20 NKRF DYNC1H1 ISG20L2 ARCN1 ATP13A1 CEP43 RDH14 SLC25A1 FERMT2 SRP54 ABCF2 SNW1 SUB1 ESAM CCNB2 TLN1 PYCR2 SUGT1 FEN1 CD2AP PLEKHA1 ALDH2 POLDIP3 BUD13 ZNF195 RAB11FIP1 RANBP3 ATP1A1 HNRNPC STXBP3 ARPC5 VKORC1L1 CNN3 YWHAE MBNL1 PYGL EHBP1 ITPA CCDC120 VEZF1 DYNC1LI2 NBN UQCRFS1 MED16 CDKN2A NOC2L CPSF4 ATP6V0A1 THOC2 EIF4EBP1 H1-0 RNPEP AIP ABHD12 SLC30A6 CDK12 ATP5F1A PUM2 LARP4B GATD1 SSB TIMCC FAM193B SLC3A2 ZRANB2 NAE1 WIPI2 MYBBP1A CDKN2AIP NUDCD3 ETFB NCBP3 CDC37 UQCRC2 GBE1 VPS51 DDX49 PDZD8 CHAMP1 RPL9 DHX37 SMARCB1 PPA1 PPP6R3 RPS21 CHMP7 H2AC14 NUSAP1 AVEN RUFY1 ADAR PHAX PDAP1 MSH6 TMCO1 ALG1 ZNF143 RTN4 SNX4 NOSIP HNRNPA2B1 ZFYVE27 ATR RBPJ EXOC4 TCEAL1 SPTBN1 STRBP CNOT1 VRK2 WBP11 AKAP8L KTN1 EIF3C TARS1 TUBA1C HACL2 MYO19 INPP5B SQSTM1 NAA10 WDR44 RREB1 RPA1 NCCRP1 CTNND1 NAA30 UBR5 GFPT1 IGHMBP2 CSNK1D UTP14A CCT6A WTAP SMARCA5 LEMD3 SAFB2 EIF4EBP2 SLC12A2 PPP1R12A KRT14 CDC123 RRP8 FUBP1 BPNT1 IARS1 KDM3A TANC1 TUBGCP3 TDRD3 RPL18A BCOR HSD17B10 DACH1 SPECC1 PPFIA1 SAR1B PBRM1 GXYLT1 PABPC1 DHX9 PSRC1 CCT4 ADSL MIS18A CLK3 TXNDC5 TBL3 MLLT6 PMPCA SSR3 NTHL1 TPT1 RAPGEF6 NOL9 DBN1 YLPM1 SLC4A1AP MAPT QNG1 HSPA9 VAPB LZIC SCARB1 EMD GTF3C4 OGA RBSN SRSF10 SNX9 CUL2 VIM TM9SF3 PREP ABL2 SUGP2 SFPQ HNRNPDL NSFL1C FBXO22 STAU2 KRI1 GMPPA RBM26 DYNC1LI1 IGF2R LIN54 PABPN1 SPART CHORDC1 DDX1 AAAS MAML1 ELP4 UGDH SF3B3 HSP90B1 EEF1A2 PSMD4 RPL8 TACC1 RPS5 PI4KA RPS20 ECT2 PTPN23 TMEM201 NUP107 DHX57 NUP160 ROR2 CTDSPL2 PDXP DHX15 GSTO1 GPRASP2 FUBP3 STRN4 RPL12 EIF5A RAB7A WWOX SMPD4 ZNF107 TMED9 HNRNPH3 ARPC1B MAPRE2 NAP1L4 ECHS1 RNF169 DSG1 OXR1 NUP155 RPL5 H1-2 FAF2 YBX1 PLEKHA5 BCCIP EFNB2 BBX NONO TMEM209 OTUD5 TP53BP2 CHAF1A TARDBP LARP4 TOR1AIP2 CASP14 CAPZB XPO7 PCF11 RNF113A STIP1 KMT2A HDAC1 QRICH1 RNF214 ZNF362 DLG1 RPL15 PGP NSD1 PRPF6 USP36 CHD1 NCAPD3 NOTCH3 CBL IST1 LATS1 U2AF2 SEC31A TYK2 ASCC3 CDK2 NCOR2 TUBB2B SEC23B MARCKS STIM2 TAF6L HEATR3 APEX1 EIF3H ART3 ELP1 STAM2 BCORL1 SNF8 POLE U2SURP ACSL3 STX8 TRIM24 VDAC2 CDK1 MED15 INPPL1 ADD1 RPS11 IDH1 PLS3 WARS1 CSK PPID PDLIM5 FIGNL1 FKBP4 CAPRIN1 ABCE1 NCOR1 SNX29 UTP6 VANGL2 PRPF8 DSTN RIPK1 ACBD3 EEF1G CHTF18 CAND1 ARHGDIA RELL1 TCF3 MGST2 CDKAL1 DMXL1 INTS2 TXNDC9 POM121C WDR70 SNCA UBAP1 DPYSL4 DDX46 TJP1 BAIAP2 GGA1 NELFA KRT78 PCID2 DAZAP1 UBXN6 PHACTR4 WWP1 RDH11 PDIA3 ARL6IP5 DNAJC7 ELOVL1 COBLL1 NFATC2IP TRRAP GLRX3 ZC3H7A ABLIM1 SLC39A7 PDHA1 LSM14B SPAG1 LLPH SMG7 KRT77 PKM CLUH RPL22 EIF4A3 DSP KIF18B CHMP5 PKP2 ZNF696 GLA XRN1 DHFR TMT1A PHF23 ZNF48 ADISSP CPSF2 RNF10 SPAG9 NOP56 RECQL5 NECTIN2 RPS15 YJU2 GAK PRC1 UBE2M KIFBP TP53 CEP41 LSG1 KHSRP MFAP1 VPS33B NUP205 XRCC1 SNX3 MRPL53 ZC3H14 BZW2 ZFYVE16 CLASP2 SLC30A5 RAN ALDH3A2 PIP5K1A MDN1 SRP68 POLR2A DNAJC1 TARBP1 TBC1D10B CCNK GTF3C2 UACA DHX36 PDLIM1 TMOD3 ARL3 UPF1 ADNP NAV1 ZBTB21 DNAJC25 PALLD GPALPP1 RUVBL1 RPS27A ANKHD1 STRIP1 RNF8 MED23 SPEN ARFGAP1 SMNDC1 PIK3R4 PHLDB1 PSMD11 NUP50 TRIP12 HSPA4L
